Source: Rummagene, which extracts columns of genes from supplementary tables. Genes are given as human symbols even where the study used another organism, and not in the table's order.

Genes (28): ADCYAP1R1, ADGRB1, ADGRB2, ADGRB3, CALCR, CALCRL, CRHR1, CRHR2, FZD1, FZD10, FZD2, FZD3, FZD4, FZD5, FZD6, FZD7, FZD8, GCGR, GHRHR, GIPR, GLP1R, GLP2R, PTH1R, PTH2R, SCTR, TAS1R2, VIPR1, VIPR2
Column: baq018.nxml--Gene_Name
Caption: Tables 1. (Class A/1) and **2**  Family B and C GPCR names, accession numbers and G protein coupled (GPCR names link out to the corresponding Reactome reaction)CASRGABBR1GABBR2GPRC6AGRM1GRM2GRM3GRM4GRM5GRM6GRM7GRM8TAS1R1TAS1R3

Genes (14): CASR, GABBR1, GABBR2, GPRC6A, GRM1, GRM2, GRM3, GRM4, GRM5, GRM6, GRM7, GRM8, TAS1R1, TAS1R3
Column: baq018.nxml--Gene_Name_1

Paper: PMC2945921
